Gene lists read by software from the paper's tables and supplementary files (Rummagene). Names were converted to human gene symbols, whatever the organism studied; row order is not kept.

Genes (1967): AASDH, ABCA10, ABCA2, ABCA9, ABCB10, ABCB8, ABCD4, ABCE1, ABHD17B, ABHD3, ABTB3, ACAA1, ACACA, ACADL, ACADM, ACAP3, ACAT2, ACBD6, ACER3, ACO1, ACOT11, ACSL4, ACTR2, ACVR1B, ACVR1C, ACYP2, ADAM22, ADAM32, ADAM33, ADAMTS16, ADAMTS17, ADAMTS19, ADAMTS20, ADAMTS6, ADAMTS9, ADARB1, ADARB2, ADCY1, ADCY2, ADGRB3, ADGRL1, ADGRL2, ADGRL3, ADK, ADRA1A, AEBP2, AFAP1, AFF2, AFF3, AFTPH, AGBL3, AGBL4, AGFG1, AGO2, AGTPBP1, AHCYL2, AHI1, AKAP1, AKAP11, AKAP6, AKAP7, AKAP9, AKR1E2, ALCAM, ALDH1A2, ALDH5A1, ALK, ALS2, AMER2, AMH, ANAPC1, ANAPC10, ANAPC7, ANK1, ANK2, ANK3, ANKAR, ANKMY1, ANKRD11, ANKRD12, ANKRD13A, ANKRD17, ANKRD18A, ANKRD18B, ANKRD26, ANKRD28, ANKRD29, ANKRD30B, ANKRD30BL, ANKRD34B, ANKRD36, ANKRD36B, ANKRD36C, ANKRD50, ANKRD6, ANKS3, ANKUB1, ANOS1, ANXA4, AP1G2, AP2B1, APC, APLP2, APOE, APOO, APPL2, AQR, ARAP2, ARFGAP3, ARFGEF2, ARFIP1, ARGLU1, ARHGAP20, ARHGAP24, ARHGAP29, ARHGAP42, ARHGEF11, ARK2C, ARL17A, ARL2BP, ARL6, ARMCX3, ARMCX4, ARPP21, ARSB, ARSG, ASCC2, ASNS, ASPH, ATF6B, ATF7IP2, ATG12, ATG14, ATG2B, ATP10D, ATP11B, ATP1B1, ATP1B3, ATP2A2, ATP2B2, ATP2B3, ATP2C1, ATP5F1A, ATP5IF1, ATP5MJ, ATP5PB, ATP5PF, ATP6AP2, ATP6V1B2, ATP6V1D, ATP6V1F, ATP6V1H, ATP8B1, ATP9B, ATR, ATRNL1, ATXN2L, AVIL, B2M, B3GLCT, B3GNT5, BABAM2, BACH1, BACH2, BAIAP2L2, BAIAP3, BBOF1, BCAS3, BCAT1, BCCIP, BCKDHB, BCL11A, BCL11B, BCL2, BCL2L14, BCL6, BCL9, BCLAF1, BCLAF3, BDH1, BDP1, BEND6, BEST3, BEX1, BEX2, BEX3, BEX4, BICC1, BIRC6, BLTP1, BLTP3B, BMPR1B, BMS1, BOD1L1, BRD10, BRINP2, BRINP3, BRWD1, BTBD8, BZW2, C11orf58, C1QTNF7, C1orf159, C1orf21, C2CD3, C2CD5, C8orf34, C9orf153, C9orf72, CAAP1, CABCOCO1, CABLES1, CACNA1B, CACNA2D3, CACNB1, CACNG2, CACNG3, CACNG4, CADM1, CADM2, CADPS, CALB1, CALCOCO1, CALM1, CALR, CAMK2A, CAND1, CAPN7, CAPRIN2, CASK, CASTOR2, CBL, CBR4, CC2D2A, CCDC14, CCDC171, CCDC186, CCDC191, CCDC192, CCDC6, CCDC66, CCDC7, CCDC82, CCDC88A, CCDC91, CCDC92, CCND3, CCPG1, CCSER1, CCSER2, CCT2, CCT3, CCT5, CD163L1, CD200, CDC14B, CDC42BPA, CDH10, CDH11, CDH12, CDH13, CDH18, CDH20, CDH22, CDH4, CDH7, CDH8, CDH9, CDK14, CDKL2, CDON, CEBPZ, CELF2, CELF5, CENPP, CEP162, CEP57, CEP68, CEP83, CEP95, CEP97, CES4A, CFAP161, CFAP20DC, CFAP221, CFAP61, CFAP70, CHCHD2, CHD1, CHD6, CHD8, CHD9, CHGA, CHGB, CHKA, CHL1, CHN1, CHODL, CHPT1, CHRM2, CHRM3, CHSY3, CHTOP, CLCN3, CLEC2L, CLHC1, CLIC2, CLINT1, CLIP2, CLMN, CLMP, CLOCK, CLTC, CLVS2, CMC2, CMIP, CMTM8, CNKSR2, CNKSR3, CNNM1, CNOT1, CNOT10, CNOT4, CNR1, CNTLN, CNTN1, CNTN3, CNTN5, CNTNAP2, CNTNAP3, CNTNAP3B, CNTNAP5, CNTRL, COA1, COBLL1, COG5, COG6, COL12A1, COL19A1, COL4A2, COL5A2, COLQ, COP1, COPA, COPB2, COPG2, COPS2, COQ8A, CORO6, COX4I1, COX5B, COX7C, COXFA4, CPE, CPLANE1, CPNE8, CPNE9, CPQ, CPVL, CRB1, CREB5, CREBZF, CREG2, CRELD2, CRLF3, CROT, CSAD, CSGALNACT1, CSMD1, CSMD3, CSNK1A1, CST3, CTDP1, CTNND2, CTSL, CTTNBP2, CTXND1, CUX2, CWC27, CXXC4, CYB5D2, CYB5R1, CYCS, CYFIP1, CYFIP2, CYGB, CYP2U1, CYP4V2, CYREN, CYRIA, CYYR1, DAAM1, DAB1, DACH1, DACH2, DARS1, DBT, DCAF10, DCAF5, DCC, DCLK1, DCUN1D4, DCX, DDAH1, DDIT3, DDX1, DDX18, DDX24, DDX5, DDX50, DECR1, DELE1, DENND1A, DENND1B, DGKB, DGKG, DGKH, DGKI, DHDDS, DHFR, DHRSX, DHX29, DHX35, DHX36, DIAPH2, DKK2, DKK3, DLC1, DLEU7, DLG1, DLG2, DLG4, DLGAP1, DLGAP2, DMD, DMGDH, DMXL1, DNAH9, DNAJB1, DNAJB14, DNAJB2, DNAJC1, DNAJC10, DNAJC13, DNAJC2, DNAJC24, DNER, DNM1L, DOC2B, DOCK11, DOCK3, DOCK4, DOK6, DPH6, DPY19L2, DPYD, DPYS, DRC4, DSCAM, DST, DSTN, DTNA, DTWD2, DYM, DYNC1I1, DYNC1I2, DYNC1LI2, DYNC2H1, DYNC2I1, DYNC2LI1, DYRK1A, DZIP3, E2F3, ECH1, ECHDC2, ECI2, EDA, EDEM3, EEIG2, EFCAB6, EFNA5, EGFR, EHBP1, EID1, EIF1, EIF2AK4, EIF3F, EIF4A2, EIF4B, EIF4G3, EIF5, ELAPOR2, ELAVL2, ELAVL4, ELF2, ELMO1, ELOVL6, ELP4, EMID1, EML1, EML2, EML5, EML6, ENAH, ENOPH1, ENOSF1, ENPP5, ENTPD3, ENTREP2, ENY2, EPB41, EPB41L3, EPB41L4B, EPB41L5, EPHA3, EPHA4, EPHA5, EPHA6, EPHX2, EPS8, ERBB4, ERC2, ERCC1, ERCC3, ERCC6L2, ERCC8, ERICH1, ERO1B, ERRFI1, ESCO1, ESF1, ESRRG, ESYT2, ETFA, ETFDH, ETV6, EXOC1, EXOC2, EXOC4, EXOC6, EXOG, EXOSC10, EXT1, EXT2, EYA3, FABP5, FAF1, FAIM2, FAM120A, FAM120B, FAM135B, FAM149B1, FAM168A, FAM169A, FAM184A, FAM204A, FAM228B, FAM78B, FANCM, FARP1, FASTKD1, FBN1, FBN2, FBXL13, FBXL17, FBXL4, FBXL5, FBXO22, FCHSD2, FDPS, FER, FERRY3, FEZ2, FGD5, FGF12, FGF13, FGF14, FGF9, FGFR2, FHIT, FHL1, FILIP1L, FKTN, FLOT2, FLRT2, FLVCR1, FMNL2, FMR1, FN3K, FNDC3A, FNDC3B, FNIP2, FOCAD, FOXN3, FOXP1, FOXRED1, FRA10AC1, FRAS1, FRMD3, FRMD4A, FRMD4B, FRMD5, FRMPD1, FRRS1L, FRY, FSTL5, FTH1, FTL, FUT9, FXR1, FYRD1, GAB1, GABARAPL1, GABARAPL2, GABRA2, GABRA4, GABRB1, GABRB2, GAD1, GAK, GALNT1, GALNT10, GALNT11, GALNT13, GALNT14, GALNT18, GALNT2, GALNTL6, GAP43, GAPDH, GBE1, GCA, GCC2, GCLM, GDAP1, GDI1, GDI2, GFAP, GFM1, GFOD1, GIT1, GKAP1, GLCCI1, GLMN, GLRA2, GLRA3, GLRX3, GLT1D1, GNAQ, GNB4, GNG2, GNG4, GNL1, GNPAT, GOLGA4, GOLGA8A, GOLGA8B, GOLGB1, GOLIM4, GOLT1B, GOT1, GOT2, GPALPP1, GPATCH2, GPATCH2L, GPATCH8, GPC6, GPCPD1, GPHN, GPLD1, GPM6A, GPR107, GPR137C, GPR88, GPRASP3, GPT2, GRAMD1B, GRB10, GREB1, GREB1L, GREM2, GRIA1, GRIA2, GRIA3, GRID1, GRIK1, GRIK2, GRIK3, GRIK4, GRIN1, GRIN2A, GRIN2B, GRIN3A, GRIP2, GRK5, GRM3, GRM7, GRM8, GSK3B, GSKIP, GSTA4, GSTK1, GTF2H2C, GUCY1A2, GULP1, GUSB, GXYLT1, GYG1, H1-10, H3-3B, HAPLN1, HCFC2, HCN1, HDAC8, HDAC9, HDX, HEATR3, HECA, HECTD2, HECW1, HECW2, HELQ, HERC1, HERC2, HERPUD1, HFM1, HGF, HHIP, HIBADH, HIBCH, HINFP, HINT1, HIP1, HIVEP2, HLTF, HMGB1, HMGCLL1, HMGCR, HMGCS1, HMGN1, HMGN2, HMGN3, HMGXB4, HNRNPDL, HNRNPL, HNRNPLL, HNRNPR, HOMER1, HOOK3, HPCA, HPSE2, HRH2, HS6ST2, HS6ST3, HSD17B12, HSP90AA1, HSP90AB1, HSP90B1, HSPA1B, HSPA5, HSPB1, HSPBAP1, HSPD1, HSPH1, HTR1E, HUNK, HUS1, IARS1, IBTK, ICA1, ICA1L, ICE1, IDI1, IFNGR1, IFNGR2, IFT54, IGF2R, IGFBP5, IGSF21, IL1RAPL1, IL1RAPL2, IL6ST, IL7, IMMT, INF2, INO80D, INPP4A, INPP5F, INTU, INVS, IPMK, IQCJ-SCHIP1, IRAK1BP1, IREB2, ISCA1, ISCU, ITFG1, ITPKB, ITPR2, JAG1, JAK1, JAK2, JAKMIP2, JAZF1, JMJD1C, JPH4, KANSL3, KCNAB1, KCNB1, KCNB2, KCNC2, KCND2, KCNH7, KCNIP4, KCNJ3, KCNJ6, KCNMB4, KCNQ1, KCNS3, KCTD16, KCTD8, KHDC4, KHDRBS2, KHDRBS3, KIAA0319, KIAA0319L, KIAA0586, KIAA0825, KIAA0930, KIAA1217, KIAA1328, KIAA1549L, KIAA1958, KIF21A, KIF26B, KIF2A, KIF9, KIFAP3, KIN, KIT, KLF12, KLF7, KLHL13, KLHL23, KLHL28, KLHL32, KLHL4, KLRD1, KMO, KMT5B, KNDC1, KPNB1, KRIT1, KTN1, L2HGDH, L3MBTL4, LACTB, LANCL2, LARP1B, LARS2, LCOR, LDAH, LDB2, LDHA, LDHB, LDLRAD4, LENG8, LEPR, LGI1, LHFPL5, LHFPL6, LHX6, LIG4, LIMCH1, LIN52, LIN7A, LINGO1, LINGO2, LMBRD1, LMF1, LMO3, LMTK1, LONP2, LONRF1, LPCAT2, LPGAT1, LPIN1, LPP, LRCH1, LRFN2, LRFN5, LRP2BP, LRP4, LRP6, LRP8, LRPPRC, LRRC1, LRRC2, LRRC39, LRRC40, LRRC49, LRRC4C, LRRC7, LRRC9, LRRCC1, LRRTM3, LSAMP, LTBP1, LUZP2, LYPD6, LYPLAL1, LYSMD4, LYST, LZTS3, M6PR, MACO1, MAEA, MAGI1, MAGI2, MAK, MALT1, MAMLD1, MAN1A1, MAN1A2, MAN1C1, MAN2A1, MAOB, MAP1LC3B, MAP3K2, MAP3K20, MAP3K4, MAP3K5, MAP3K7, MAP4, MAPDA, MAPK1, MAPK10, MAPK8, MAPK8IP2, MAPRE2, MARCHF11, MARCHF3, MARCHF4, MARCHF7, MARCKSL1, MARK1, MATCAP1, MAX, MBD5, MBNL2, MBOAT2, MBOAT7, MBTPS1, MCF2L2, MCTP1, MCU, MCUB, MDGA2, MDH1, ME1, ME2, ME3, MECR, MED12L, MED14, MED21, MEGF11, MEST, METAP1D, METTL21A, METTL24, METTL6, MFAP3, MFN1, MGAT4C, MGMT, MGST3, MIA2, MIA3, MIB1, MICU1, MICU2, MICU3, MINDY3, MIPOL1, MKRN3, MLF1, MLH3, MLLT10, MMAA, MMD2, MMP16, MNT, MOB3B, MOBP, MON2, MOSMO, MOV10, MOXD1, MPC1, MPDZ, MPHOSPH6, MPHOSPH8, MPHOSPH9, MPPED1, MRAP2, MRPL18, MRPL57, MRPS16, MRPS25, MSANTD3, MSH2, MSH3, MSMO1, MT-ATP6, MT-ATP8, MT-CO1, MT-CO2, MT-CO3, MT-CYB, MT-ND1, MT-ND2, MT-ND3, MT-ND4, MT-ND4L, MT-ND5, MTCL1, MTCL2, MTDH, MTERF1, MTERF4, MTHFD1L, MTIF3, MTMR1, MTMR4, MTMR8, MTOR, MTR, MTREX, MTUS2, MTX2, MYCBP2, MYO16, MYO3B, MYO5B, MYO9A, MYOM1, MYRFL, MYRIP, MZF1, N4BP1, NAA15, NAA16, NAA35, NAALAD2, NAALADL2, NACA, NAGPA, NALF1, NAP1L1, NAP1L4, NARS1, NAV1, NAV2, NAV3, NBEA, NBPF1, NBPF3, NCAPD3, NCBP3, NCKAP5, NCOA2, NCOA5, NDEL1, NDRG2, NDUFA12, NDUFAF5, NDUFB9, NECAB1, NECTIN3, NEGR1, NEK1, NEK10, NEK11, NEK9, NELFCD, NELL1, NELL2, NETO1, NEXMIF, NF1, NFE2L2, NFIB, NFRKB, NFX1, NHLRC2, NHS, NIN, NINL, NIPBL, NKAIN2, NKAIN3, NKRF, NKTR, NKX2-1, NLGN1, NLGN4X, NLK, NMD3, NME4, NMNAT3, NMRK1, NNMT, NOCT, NOPCHAP1, NOS1, NOS1AP, NOXA1, NPAS3, NPEPPS, NQO2, NRBP2, NRCAM, NRDC, NRG1, NRG2, NRG3, NRSN1, NRXN1, NRXN3, NSD3, NSF, NSMAF, NSMCE2, NSUN3, NTM, NTN1, NTN4, NTRK2, NUDT5, NUP210, NUP54, NUS1, NXPH1, NXPH2, OBSL1, OCA2, ODR4, OGA, OGFOD3, OLA1, OLFM3, OPCML, OPN3, OPRD1, ORC2, ORC3, ORMDL1, OSBPL10, OSBPL3, OSBPL6, OSBPL8, OSGEP, OTOF, OTUD4, OXCT1, OXR1, P4HA3, P4HTM, PAAF1, PACS1, PAK3, PAK5, PAM, PANK3, PAPPA, PAPSS1, PARP1, PARP8, PATJ, PAWR, PAXBP1, PBX1, PCBP2, PCBP3, PCCA, PCDH10, PCDH15, PCDH7, PCDH8, PCDH9, PCED1B, PCGF5, PCLO, PCM1, PCMTD1, PCNX1, PCNX2, PCNX4, PCP4, PCSK2, PDCD6IP, PDCD7, PDE10A, PDE1A, PDE1C, PDE3A, PDE3B, PDE4A, PDE4B, PDE4DIP, PDE5A, PDE7A, PDE7B, PDE8A, PDGFD, PDHA1, PDIA6, PDXDC1, PDXK, PDZD2, PDZD4, PDZD8, PDZRN3, PDZRN4, PEBP1, PEX1, PEX6, PFDN2, PGAM1, PGAP1, PGBD1, PGP, PGRMC1, PHACTR2, PHACTR3, PHC1, PHF1, PHF14, PHIP, PHKB, PHYKPL, PIAS2, PIBF1, PICALM, PID1, PIEZO2, PIGB, PIGK, PIK3C2A, PIK3CA, PILRB, PIP5K1B, PITPNC1, PITRM1, PJA2, PKIA, PKN2, PKP2, PKP4, PLA2R1, PLAGL1, PLCB1, PLCB4, PLCE1, PLCG2, PLCH1, PLCXD3, PLEKHA5, PLEKHM3, PLGLB1, PLPPR1, PLPPR4, PLS1, PLS3, PLXDC2, PLXNA4, PLXNB1, PLXNC1, PMM2, PMS1, PNISR, PNMA2, PNMA3, PNN, PNPLA6, POGZ, POM121, POU6F2, PPARGC1B, PPFIA2, PPFIA3, PPIA, PPIP5K2, PPM1B, PPM1L, PPME1, PPP1R10, PPP1R12B, PPP1R14C, PPP1R16B, PPP1R1C, PPP1R3E, PPP1R9A, PPP2R2B, PPP2R3A, PPP2R3C, PRELID2, PRIMPOL, PRKACB, PRKAG1, PRKAR1A, PRKCA, PRKD1, PRKG1, PRMT2, PRMT9, PRNP, PROS1, PROX1, PRP4K, PRPF40B, PRPF6, PRR16, PRSS12, PSAP, PSMA1, PSMA3, PSMD1, PSME4, PSMF1, PTCD3, PTGES3, PTK2, PTOV1, PTPDC1, PTPN13, PTPN18, PTPN2, PTPN4, PTPRD, PTPRE, PTPRG, PTPRK, PTPRM, PTPRN, PTPRO, PTPRT, PTPRZ1, PUM3, PUS7L, PWWP2A, PXDNL, QRICH2, R3HDM1, RAB11A, RAB18, RAB22A, RAB27A, RAB27B, RAB28, RAB3B, RAB3C, RAB3GAP2, RAB3IP, RAB6A, RABGAP1L, RAF1, RALA, RALGAPA1, RALGAPB, RALGPS2, RALYL, RANBP17, RANGAP1, RAP1GAP, RAP1GAP2, RAP1GDS1, RAPGEF3, RAPGEF4, RARB, RASA2, RASAL2, RASGEF1B, RASGRF2, RBFOX1, RBFOX2, RBKS, RBM25, RBM39, RBM41, RBMS1, RBMS3, RBMX, RCN2, RCOR1, RCOR3, RDX, REDIC1, REL, REPS1, REV3L, RFLNA, RFTN1, RFX3, RFX7, RFX8, RFXAP, RGS11, RGS17, RGS5, RGS6, RHBDD2, RHBDL2, RHEB, RHOBTB3, RHOQ, RHOT2, RIC3, RIC8B, RICTOR, RIMKLB, RIMS1, RIMS2, RIOK3, RIPOR2, RIT2, RMDN2, RMND1, RND3, RNF130, RNF149, RNF150, RNF175, RNF180, RNF19A, RNF220, RNH1, RNMT, RNPC3, ROBO1, ROBO2, RORA, RP9, RPAP2, RPGRIP1L, RPL14, RPL15, RPL19, RPL23A, RPL24, RPL29, RPL30, RPL31, RPL35A, RPL37, RPL41, RPL5, RPL6, RPN1, RPS19, RPS23, RPS24, RPS27A, RPS4X, RPS6KA2, RPS6KA5, RPS6KC1, RPS7, RSPO2, RSRP1, RSU1, RTF1, RTL8C, RTN1, RTN4, RUBCNL, RUNDC3B, RUVBL1, RYR2, SAMD12, SAMD3, SAMD4A, SAMD5, SANBR, SAP30, SARAF, SART3, SASH1, SAT1, SAT2, SBF2, SCAF11, SCAF4, SCAPER, SCFD2, SCG2, SCGB2B2, SCLT1, SCMH1, SCML1, SCN3A, SCN9A, SDF4, SDK1, SEC22A, SEC23IP, SEC24B, SEC24D, SEC31A, SECISBP2, SEL1L, SELENOS, SEMA3A, SEMA5A, SEMA5B, SEMA6A, SEMA6D, SENP5, SENP7, SERF2, SERINC1, SERPINB9, SERPINI1, SESN1, SETBP1, SETD2, SETX, SEZ6L, SFMBT2, SFXN4, SGCD, SGCZ, SGIP1, SGSM1, SH3BGRL, SH3BP5, SH3GLB1, SH3KBP1, SH3YL1, SHC3, SHISA6, SHISA9, SHPRH, SHROOM3, SHTN1, SIAH3, SIK3, SIL1, SIPA1L1, SIPA1L2, SIPA1L3, SLC12A5, SLC12A8, SLC16A10, SLC16A14, SLC16A9, SLC18B1, SLC19A2, SLC1A1, SLC22A15, SLC24A2, SLC24A3, SLC24A4, SLC25A11, SLC25A12, SLC25A36, SLC25A37, SLC25A5, SLC26A3, SLC27A6, SLC2A13, SLC2A6, SLC30A10, SLC30A5, SLC30A9, SLC35D4, SLC35F1, SLC35F3, SLC35F4, SLC36A4, SLC37A1, SLC44A5, SLC4A10, SLC4A3, SLC4A4, SLC4A8, SLC5A4, SLC75A1, SLC7A11, SLC7A8, SLC7A9, SLC8A1, SLC8A3, SLC8B1, SLC9A6, SLC9A9, SLC9D1, SLCO3A1, SLCO5A1, SLIT2, SLITRK4, SMARCA2, SMC6, SMCHD1, SMYD2, SMYD3, SNAP25, SNAP91, SNCA, SNCAIP, SNRNP70, SNTG2, SNU13, SNX13, SNX24, SNX32, SNX7, SON, SORBS1, SORBS2, SOS1, SOX6, SPAG1, SPAG16, SPARCL1, SPART, SPATA6, SPATS2L, SPCS1, SPEF2, SPG11, SPIDR, SPIN1, SPIN3, SPMIP2, SPOCK1, SPOCK3, SPRED2, SQLE, SRD5A3, SRM, SRP14, SRSF11, SRSF4, SRSF5, SRSF7, SS18L1, SST, ST18, ST3GAL5, ST3GAL6, ST6GALNAC5, ST7, ST8SIA1, ST8SIA5, STAC, STAM2, STARD4, STAT4, STAU2, STK3, STK33, STMN2, STMN3, STRADB, STRBP, STRN3, STX3, STXBP1, STXBP5, STXBP5L, STXBP6, SUB1, SUCLA2, SUCO, SULF1, SULT4A1, SUMF1, SUPT3H, SUPT7L, SUSD4, SUSD5, SV2A, SVIL, SWAP70, SYBU, SYCE1, SYCP2L, SYN2, SYNDIG1, SYNPO2, SYNPR, SYT1, SYT14, SYT16, SYTL2, TACR1, TAF1D, TAF2, TANC2, TANK, TAOK3, TARBP1, TATDN3, TBC1D1, TBC1D22A, TBC1D31, TBC1D4, TBCA, TBCD, TBCK, TCAF1, TCAIM, TCEAL2, TCERG1, TCF25, TCF4, TCTN1, TCTN3, TDRP, TEFM, TENM1, TENM2, TENM4, TENT2, TENT5A, TERF1, TERF2IP, TET2, TEX15, TEX264, TFG, TFRC, TGFBR1, TGFBR3, THOC1, THRB, THSD4, THSD7A, TIMM23B, TIMP2, TIMP3, TLE4, TLK1, TLL1, TLL2, TM2D3, TM9SF3, TMCC1, TMCC3, TMCO4, TMEM108, TMEM132B, TMEM132C, TMEM132D, TMEM14A, TMEM150C, TMEM168, TMEM184B, TMEM184C, TMEM232, TMEM260, TMEM38B, TMEM64, TMEM74B, TMOD2, TMSB4X, TMTC2, TMTC3, TNIK, TNRC6A, TNRC6C, TOGARAM1, TOGARAM2, TOM1L1, TOR1AIP2, TOX, TOX2, TOX3, TP53BP1, TPCN2, TPK1, TPM3, TPT1, TPTE2, TRA2B, TRAF5, TRAK2, TRANK1, TRAPPC12, TRAPPC13, TRHDE, TRIM58, TRIM67, TRIM9, TRIO, TRIP11, TRMT11, TRMT9B, TRNT1, TRPC1, TRPC3, TRPC5, TRPC7, TSGA10, TSHZ1, TSPAN3, TSPAN5, TTC1, TTC14, TTC17, TTC3, TTC39B, TTI2, TUBB2A, TUBE1, TUT4, UBAP1, UBE2E2, UBE2H, UBE2QL1, UBE3A, UBE3C, UBN1, UBQLN1, UBXN4, UFL1, UGGT2, UHRF2, ULK3, ULK4, UMAD1, UNC13B, UNC13C, UNC5C, UNC80, UPF3A, UPP2, UQCC2, UQCR10, UQCRC2, UQCRH, USO1, USP15, USP20, USP32, USP40, USP45, USP47, USP53, UTRN, UVRAG, UVSSA, VAT1L, VAV3, VCP, VEZT, VGF, VPS13C, VPS29, VPS41, VPS4B, VPS53, VPS54, VPS8, VSTM2B, VWA8, VWC2, VXN, WASF1, WBP2NL, WDPCP, WDR12, WDR17, WDR19, WDR27, WDR59, WIF1, WIPF3, WLS, WNK2, WRN, WSB1, WWP1, XKR4, XPA, XPC, XPO1, XPO4, XPOT, XRN1, XRRA1, YJU2B, YME1L1, YWHAH, YWHAZ, ZBED8L, ZBTB1, ZBTB11, ZBTB44, ZC3H12C, ZC3H14, ZC3H15, ZC3H8, ZCCHC7, ZDHHC11, ZDHHC11B, ZDHHC14, ZDHHC17, ZDHHC2, ZDHHC21, ZEB2, ZER1, ZFPM2, ZFYVE16, ZFYVE9, ZMAT1, ZMYND11, ZNF133, ZNF146, ZNF155, ZNF195, ZNF197, ZNF224, ZNF248, ZNF251, ZNF273, ZNF345, ZNF385B, ZNF385D, ZNF420, ZNF429, ZNF431, ZNF439, ZNF44, ZNF516, ZNF518A, ZNF528, ZNF529, ZNF540, ZNF569, ZNF573, ZNF577, ZNF638, ZNF654, ZNF658, ZNF667, ZNF678, ZNF704, ZNF708, ZNF714, ZNF737, ZNF780B, ZNF782, ZNF804A, ZNF804B, ZNF81, ZNF827, ZNF883, ZNRF2, ZPBP, ZRANB2, ZRANB3, ZSCAN18, ZXDC, ZZEF1
Column: DataSheet2.XLSX-59-ABCA5
Caption: Click here for additional data file

Genes (1900): AAK1, ABAT, ABCA1, ABCA2, ABCA8, ABCC1, ABCC4, ABCC9, ABCD4, ABHD2, ABHD3, ABI1, ABI3BP, ABR, ACACA, ACACB, ACAP3, ACER3, ACOT11, ACSBG1, ACSL1, ACSS3, ACTB, ACTN1, ACTN4, ACTR2, ADAMTS17, ADAMTS9, ADAMTSL3, ADCY2, ADD1, ADD3, ADGRB3, ADGRF5, ADGRG1, ADGRL1, ADGRL3, ADGRV1, ADIPOR2, ADK, ADM, AEBP1, AEBP2, AFDN, AFF1, AGAP1, AGAP3, AGBL4, AGFG2, AGL, AGO2, AGPAT4, AGT, AGTPBP1, AHCYL2, AHDC1, AHI1, AHNAK, AIG1, AKAP7, AKAP9, AKT2, AKT3, ALCAM, ALDH1L1, ALK, ALKBH5, ALPK1, AMER2, AMMECR1, AMY2B, AMZ2, ANAPC16, ANGPT1, ANGPTL4, ANK2, ANK3, ANKAR, ANKFN1, ANKRD10, ANKRD11, ANKRD17, ANKRD26, ANKRD29, ANKRD44, ANKS1A, ANKS1B, ANKUB1, ANLN, ANO3, ANO4, ANOS1, ANXA11, AP1B1, AP2A2, AP3D1, APBB2, APC, APCDD1, APOC1, APOD, APOE, APOLD1, APOO, APP, APPL2, AQP4, ARFGEF3, ARGLU1, ARHGAP1, ARHGAP17, ARHGAP23, ARHGAP24, ARHGAP26, ARHGAP29, ARHGAP32, ARHGAP39, ARHGAP5, ARHGAP6, ARHGEF10L, ARHGEF11, ARHGEF12, ARHGEF3, ARHGEF4, ARHGEF40, ARID1A, ARID1B, ARID3A, ARID4B, ARID5B, ARIH1, ARL13B, ARL15, ARL17B, ARMC3, ARMCX4, ARMH4, ARNT2, ARPP19, ARPP21, ARRB1, ASAP1, ASAP2, ASCC1, ASCC3, ASH1L, ASRGL1, ASTN2, ATAD1, ATF3, ATF7IP2, ATL2, ATOH8, ATP10D, ATP1A2, ATP1B1, ATP1B3, ATP2B1, ATP2B2, ATP2B4, ATP5F1E, ATP5MG, ATP5PF, ATP8A1, ATP8B1, ATRNL1, ATRX, ATXN1, AUTS2, AZIN1, B2M, B3GNT5, BACE2, BACH1, BAG3, BAIAP2, BAIAP2L2, BANP, BASP1, BAZ2B, BBS2, BBS9, BBX, BCAN, BCAR1, BCAR3, BCAS1, BCAS3, BCAT2, BCL2, BCL2L1, BCL2L14, BCL6, BCR, BEX3, BHLHE41, BICD1, BIN1, BIRC6, BLTP1, BMP2K, BMPR1B, BNC2, BNIP3L, BOD1L1, BRAF, BRD4, BRI3, BRINP1, BRWD1, BTBD8, BTG2, C10orf90, C11orf58, C11orf65, C1orf122, C2orf72, C3, C8orf34, CA2, CAB39L, CABLES1, CACHD1, CACNA1A, CACNA1C, CACNA1D, CACNA2D3, CACNB2, CADM1, CADM2, CALCOCO2, CALM1, CALN1, CAMK1D, CAMK2D, CAMK4, CAMKMT, CAMSAP2, CAMTA1, CAP2, CAPN2, CAPS2, CAPZB, CARMIL1, CARS1, CASD1, CASTOR2, CAT, CATSPERE, CBR1, CC2D2A, CCDC102B, CCDC14, CCDC171, CCDC191, CCDC24, CCDC3, CCDC40, CCDC62, CCDC66, CCDC7, CCDC82, CCDC85A, CCDC85C, CCNC, CCND3, CCNY, CCSER1, CCSER2, CCT4, CD44, CD46, CD47, CD63, CD74, CD81, CD82, CD9, CDC14B, CDH12, CDH13, CDH2, CDH20, CDH23, CDHR3, CDK13, CDK17, CDK18, CDK19, CDKL1, CDR2, CEBPD, CECR2, CELF2, CEP112, CEP126, CEP170, CEP350, CERCAM, CERK, CERS4, CERS6, CFAP221, CFAP44, CFAP47, CFAP54, CFAP70, CFLAR, CGGBP1, CGNL1, CHCHD10, CHCHD2, CHD2, CHD9, CHI3L1, CHMP6, CHN1, CHORDC1, CHST11, CHST15, CHST6, CHST9, CHSY1, CHURC1-FNTB, CIRBP, CISD1, CKB, CLASP1, CLASP2, CLASRP, CLEC16A, CLHC1, CLIC4, CLIC5, CLIP1, CLIP2, CLIP4, CLK1, CLMN, CLYBL, CMC2, CMIP, CMTM4, CNOT12, CNTN1, CNTN2, CNTN3, CNTNAP2, CNTNAP3B, CNTNAP4, COBL, COL18A1, COL19A1, COL21A1, COL27A1, COL4A5, COL5A2, COL5A3, COL6A2, COL9A2, COL9A3, COLEC12, COX20, COX4I1, COX7B, COX7C, COXFA4, CP, CPE, CPEB1, CPEB2, CPEB3, CPEB4, CPLANE1, CPM, CPNE2, CPNE8, CPQ, CRB1, CREB5, CREBBP, CREBRF, CRIM1, CRK, CRLF3, CRTC1, CRY2, CRYAB, CRYL1, CSGALNACT1, CSMD1, CSMD3, CSNK1A1, CSPG5, CSRP1, CST3, CSTB, CTBP2, CTIF, CTNNA2, CTNNA3, CTNND2, CTSC, CTSL, CTTNBP2, CTXND1, CUEDC1, CUL1, CUX1, CXXC5, CYB5R3, CYFIP1, CYP39A1, CYP7B1, CYTH1, DAB2IP, DBI, DCAF5, DCC, DCDC1, DCUN1D4, DDAH1, DDR2, DDX17, DDX18, DDX24, DDX5, DEAF1, DECR1, DENND1A, DENND1B, DENND2B, DENND4A, DENND4C, DENND5A, DENND5B, DENR, DEPTOR, DGKB, DGKD, DGKG, DGKI, DHFR, DHRS3, DHRSX, DHX29, DHX36, DIP2B, DIP2C, DISC1, DIXDC1, DKK3, DLG2, DLGAP2, DLGAP4, DMD, DNAAF9, DNAH11, DNAH14, DNAH7, DNAJB1, DNAJB14, DNAJB2, DNAJB6, DNAJC5, DNAJC6, DNM1L, DNM2, DNM3, DNMT3A, DOCK1, DOCK10, DOCK4, DOCK5, DOCK9, DOK6, DPF3, DPH6, DPP10, DPP6, DPY19L2, DPYD, DPYSL2, DPYSL3, DPYSL5, DSCAM, DSCAML1, DST, DTNA, DTNB, DUSP10, DUSP16, DYNC2H1, DYNC2I1, DYNC2LI1, DYNLL1, DYNLT1, DYRK1A, DZIP3, EBF4, ECE1, EDIL3, EEF1A1, EEIG1, EFCAB6, EFEMP1, EFHD1, EFR3B, EGFR, EGR1, EHMT1, EID1, EIF1, EIF4A2, EIF5, ELF2, ELL2, ELMO1, ELN, ELOVL5, ELP4, EML2, EML4, EMP1, ENAH, ENO4, ENOSF1, ENOX1, ENPP2, ENSA, ENTPD1, ENTREP1, EPB41L2, EPC1, EPHB1, EPN2, EPS15, EPS8, ERAP1, ERBB4, ERBIN, ERC1, ERCC8, ERGIC1, ERI2, ESRRG, ETFDH, ETV1, EVC2, EVL, EXOC1, EXOC7, EXTL2, EYA1, F3, FAM13A, FAM13C, FAM168A, FAM171B, FAM184A, FAM193A, FAM20C, FAM219A, FAM227B, FANCC, FAR1, FARP1, FAT3, FBN1, FBRSL1, FBXL2, FBXL4, FBXL7, FBXO32, FBXO42, FEZ2, FGD4, FGF14, FGFR1, FGFR2, FHIT, FIGN, FILIP1L, FKBP10, FKBP4, FKBP5, FLOT2, FLRT2, FMN2, FMNL2, FN1, FNBP1, FNBP4, FNDC3A, FNDC3B, FOSL2, FOXK1, FOXK2, FOXN3, FOXO3, FOXP1, FOXP2, FRMD4A, FRMD4B, FRMD5, FRY, FRYL, FSTL1, FTCDNL1, FTH1, FTL, FTO, FUS, FUT9, FXR1, GAB1, GABRB1, GABRG1, GADD45B, GALNT1, GALNT13, GALNT15, GALNT2, GALNT7, GAPDH, GAS7, GATAD1, GATAD2B, GBE1, GCC2, GCNA, GDAP1, GEM, GFAP, GFPT2, GJA1, GLCCI1, GLDN, GLIS3, GLUD1, GLUL, GMDS, GNA14, GNAQ, GNAS, GNB1, GNG7, GNPTAB, GOLGA3, GOLGA4, GOLGA8A, GOLGA8B, GPATCH2, GPATCH2L, GPATCH8, GPBP1, GPC5, GPC6, GPCPD1, GPHN, GPI, GPM6A, GPM6B, GPNMB, GPR135, GPR155, GPRC5B, GPT2, GRAMD1B, GRAMD1C, GRAMD2B, GRIA2, GRIA4, GRID1, GRID2, GRK3, GRK5, GRM3, GRM5, GRM7, GSE1, GSN, GTF2IRD1, GYS1, H3-3B, HBP1, HDAC4, HDAC5, HDAC9, HECTD1, HECTD2, HEPACAM, HEPN1, HERC1, HERC4, HERPUD1, HES1, HES4, HFM1, HIBCH, HIF1A, HIF3A, HINT1, HIP1, HIPK2, HIPK3, HK1, HLA-A, HLA-C, HLA-DRA, HLTF, HMBOX1, HMGB1, HMGN1, HMGN2, HNF4G, HNRNPA2B1, HNRNPC, HNRNPDL, HNRNPU, HPCAL1, HPSE2, HS3ST5, HS6ST1, HSD17B12, HSD17B4, HSP90AA1, HSP90AB1, HSP90B1, HSPA12A, HSPA1A, HSPA1B, HSPA2, HSPA4, HSPA4L, HSPA5, HSPB1, HSPB8, HSPD1, HSPE1-MOB4, HSPH1, HTRA1, HVCN1, ICA1, ICA1L, ID2, ID3, ID4, IDS, IER2, IFI16, IFIT3, IFITM3, IFNGR2, IFT88, IGF1R, IGF2BP2, IGFBP7, IGSF10, IL1RAPL1, IL4R, IL7, ILK, IMMP1L, IMMP2L, INF2, INO80D, INPP5A, INPP5B, INSR, INTU, IQCJ-SCHIP1, IQSEC1, IRAK2, IRS2, ITFG1, ITGA10, ITGA2, ITGA9, ITGAV, ITGB1, ITGB5, ITM2B, ITM2C, ITPK1, ITPKB, ITPR1, ITPR2, ITSN1, JADE2, JAKMIP2, JAKMIP3, JARID2, JDP2, JMJD1C, JUN, KANK1, KANSL1, KANSL1L, KANTR, KAT2B, KATNIP, KAZN, KBTBD12, KCND2, KCNH8, KCNIP1, KCNIP3, KCNIP4, KCNJ3, KCNMA1, KCNMB4, KCNQ3, KCTD16, KCTD8, KDM2A, KDM4B, KDM4C, KHDRBS1, KIAA0319, KIAA0319L, KIAA0825, KIAA1217, KIAA1671, KIAA1958, KIF13A, KIF1A, KIF1B, KIF3A, KIF5C, KIF6, KIFAP3, KIRREL3, KLF12, KLF15, KLHL23, KLHL24, KLHL28, KLHL32, KLHL5, KLRD1, KMT2C, KMT2E, KMT5B, KSR1, L3MBTL4, LAMA2, LAMA4, LARGE1, LARP1, LARP4, LCLAT1, LCOR, LDAH, LDB2, LDLR, LDLRAD3, LDLRAD4, LENG8, LETMD1, LGR4, LHFPL2, LHFPL6, LIFR, LIMA1, LIMD1, LINGO1, LITAF, LMBRD1, LMLN, LMNTD1, LMO2, LMO3, LMTK1, LPGAT1, LPIN1, LPP, LRCH1, LRIG1, LRMDA, LRP1, LRP1B, LRP2, LRP4, LRP6, LRPAP1, LRRC1, LRRC49, LRRC4C, LRRC7, LRRFIP1, LRRFIP2, LRRN1, LRSAM1, LSAMP, LSMEM1, LSS, LTBP1, LTN1, LUC7L3, LYST, MACF1, MACROD1, MACROD2, MAD1L1, MAFF, MAGI1, MAGI2, MALRD1, MAMDC2, MAML2, MAML3, MAN1A1, MAN1A2, MAN1C1, MAN2A1, MAP1A, MAP2, MAP2K4, MAP2K7, MAP3K14, MAP3K3, MAP3K5, MAP4K4, MAP4K5, MAP7, MAP9, MAPK10, MAPK8, MAPKAPK2, MAPKBP1, MAPRE2, MAPT, MARCHF3, MARCHF7, MARCKSL1, MARK4, MAST4, MAVS, MB21D2, MBNL1, MBNL2, MBOAT7, MBP, MCF2L, MCF2L2, MCTP1, MDGA2, MDH1, MED12L, MED13, MEF2C, MEGF10, MEIS2, MERTK, METTL15, MFF, MFSD11, MGAT1, MGAT5, MGLL, MGRN1, MGST1, MIB1, MICAL3, MIDEAS, MINK1, MKLN1, MKNK2, MMP16, MNAT1, MOB3A, MOB3B, MOBP, MON2, MORC3, MPDZ, MPHOSPH8, MPPED2, MRAS, MRFAP1, MRPL51, MRPS16, MRPS5, MRPS6, MSH3, MSI2, MSN, MSRA, MSRB3, MT-ATP6, MT-ATP8, MT-CO1, MT-CO2, MT-CO3, MT-CYB, MT-ND1, MT-ND2, MT-ND3, MT-ND4, MT-ND4L, MT-ND5, MT1E, MT2A, MT3, MTERF1, MTERF4, MTF2, MTHFD1L, MTMR1, MTUS1, MVB12B, MXD4, MXI1, MYCBP2, MYEF2, MYH9, MYL12B, MYO16, MYO1D, MYO5C, MYO9A, MYO9B, MYOF, MYRF, MYRIP, N4BP2L2, NAA16, NAALADL2, NACA, NAIP, NALF1, NAMPT, NAPEPLD, NAV1, NAV2, NAV3, NBEA, NCALD, NCAM1, NCAM2, NCKAP5, NCOA1, NCOA7, NCOR1, NCOR2, NCS1, NDRG1, NDRG2, NDUFA12, NDUFAF6, NDUFB2, NDUFV1, NEBL, NEDD4, NEDD4L, NEDD9, NEGR1, NENF, NF1, NFASC, NFAT5, NFATC3, NFE2L2, NFIA, NFIB, NFIC, NFIX, NFKBIZ, NHSL1, NIN, NIPBL, NKAIN2, NKAIN4, NKTR, NLGN1, NMD3, NME3, NMT1, NOL4L, NOTCH1, NOVA1, NPAS2, NPAS3, NPC1, NPEPPS, NPL, NPLOC4, NR3C2, NR6A1, NRBP2, NRCAM, NRDC, NRF1, NRG3, NRXN1, NRXN3, NSD2, NSD3, NT5E, NTM, NTNG1, NTRK2, NTRK3, NUAK1, NUFIP2, NUP58, NXN, OGA, OLA1, OLIG1, OMG, OOEP, OPHN1, ORC3, ORMDL1, OSBP2, OSBPL1A, OSBPL3, OSBPL6, OTUD7A, OTUD7B, P2RX7, P2RY14, P3H2, P4HA1, P4HA2, PACS1, PACS2, PADI2, PAFAH1B1, PAG1, PALMD, PAMR1, PANK2, PAPOLA, PAQR3, PARD3, PARD3B, PARG, PARVB, PC, PCCA, PCDH7, PCDH9, PCGF5, PCLO, PCM1, PCNX2, PCNX4, PCP4, PCSK1N, PCSK6, PDCD6IP, PDCD7, PDE10A, PDE1A, PDE1C, PDE4B, PDE4D, PDE4DIP, PDE5A, PDE7B, PDE8A, PDGFC, PDGFRB, PDK1, PDK4, PDLIM3, PDLIM5, PDS5A, PDS5B, PDXDC1, PDZD2, PDZRN3, PDZRN4, PEAK1, PEBP1, PELI2, PENK, PER1, PER3, PEX5L, PFKFB3, PFKL, PFKP, PGK1, PGP, PHACTR1, PHACTR3, PHF10, PHF2, PHF21A, PHIP, PHLPP1, PHYHD1, PHYHIPL, PHYKPL, PIAS1, PIAS2, PIBF1, PIEZO2, PIGC, PIGN, PIK3C2A, PIK3C2B, PIK3CA, PIP4K2A, PIP5K1B, PIP5K1C, PITPNA, PITPNC1, PITPNM2, PJA2, PKD1, PKN2, PKNOX1, PKNOX2, PKP4, PLA2G4C, PLCB4, PLCE1, PLCG2, PLCL1, PLCXD3, PLD1, PLEC, PLEKHG1, PLEKHG3, PLEKHH1, PLEKHO1, PLLP, PLOD1, PLOD2, PLP1, PLPP1, PLPP4, PLPPR1, PLXDC2, PMEPA1, PMP2, PMP22, PMS1, PNISR, PNN, PNPLA6, POLE2, POLI, POLR2F, PON2, PPARA, PPARD, PPCDC, PPDPF, PPFIA2, PPIB, PPIP5K2, PPM1B, PPM1F, PPM1K, PPP1R10, PPP1R12A, PPP1R12B, PPP1R15A, PPP1R9A, PPP2R2B, PPP2R3A, PPP3CA, PPP6R3, PRDM16, PRDX1, PREX2, PRICKLE2, PRIMPOL, PRKAG2, PRKAR2A, PRKCA, PRKCB, PRKCE, PRKD1, PRKD2, PRKG1, PRKN, PRKX, PRMT2, PRP4K, PRRC2B, PRRC2C, PRRX1, PRUNE2, PSAP, PSD3, PSMA1, PSMA3, PTEN, PTGES3, PTK2, PTN, PTOV1, PTP4A2, PTPA, PTPDC1, PTPN13, PTPN5, PTPRC, PTPRD, PTPRE, PTPRG, PTPRJ, PTPRK, PTPRM, PTPRS, PTPRZ1, PXK, QDPR, QKI, RAB11A, RAB11FIP3, RAB1A, RAB27A, RAB31, RABGAP1L, RABL6, RAI1, RALGAPA1, RALGAPA2, RAMP1, RANBP17, RANBP3, RANBP3L, RANBP9, RANGAP1, RAPGEF1, RAPGEF4, RAPGEF5, RAPH1, RASA1, RASA2, RASAL2, RASGEF1B, RASGRP3, RASSF4, RASSF8, RAVER2, RB1CC1, RBAK-RBAKDN, RBFOX1, RBM14-RBM4, RBM25, RBM33, RBM39, RBPJ, RBPMS, RCN2, RCSD1, RDX, REEP5, RERE, RERG, RETREG1, REV3L, RFTN1, RFTN2, RFX2, RFX3, RFX4, RGCC, RGMA, RGS12, RHOB, RHOBTB3, RHOJ, RIC3, RILPL1, RIMKLB, RIMS2, RIN2, RNF111, RNF130, RNF150, RNF19A, RNF216, RNF217, RNF220, RNF24, RNH1, RNMT, RNPC3, ROBO1, ROBO2, ROCK2, ROR1, RORA, RPL10, RPL10A, RPL11, RPL13, RPL14, RPL15, RPL18, RPL19, RPL23A, RPL24, RPL27A, RPL29, RPL30, RPL32, RPL35A, RPL36AL, RPL41, RPL5, RPL6, RPLP1, RPP38, RPS12, RPS13, RPS15, RPS19, RPS23, RPS24, RPS25, RPS27A, RPS4X, RPS6, RPS6KA2, RPS6KA3, RPS6KA5, RPS7, RPSA, RRBP1, RREB1, RSRP1, RTN1, RTN3, RTN4, RUFY3, RUVBL2, RXRA, RYK, RYR2, RYR3, S100A10, S100A11, S100B, SAMD12, SAMD4A, SAMHD1, SAP18, SARAF, SASH1, SAT1, SAT2, SBF2, SCAPER, SCARB2, SCD, SCD5, SCFD2, SCG2, SCG3, SCG5, SCIN, SCLT1, SCN1A, SCP2, SCRG1, SDCBP, SDCCAG8, SDK1, SEC62, SECISBP2, SECISBP2L, SELENOM, SELENOS, SEM1, SEMA3C, SEMA3D, SEMA4B, SEMA4D, SENP6, SENP7, SERF2, SERINC5, SERP1, SERPINE2, SERPINH1, SERPINI2, SESTD1, SETD3, SETD4, SETX, SF1, SFMBT2, SFPQ, SFXN5, SGCD, SGCE, SGIP1, SGK1, SGK3, SH3BGR, SH3GL1, SH3GLB1, SH3PXD2B, SH3RF1, SH3RF3, SHC2, SHC3, SHISA6, SHROOM4, SIK2, SIK3, SIPA1L1, SIPA1L3, SKI, SKIC8, SKIL, SLAIN1, SLC12A2, SLC14A1, SLC15A2, SLC16A1, SLC16A9, SLC1A2, SLC1A3, SLC20A2, SLC22A23, SLC24A2, SLC25A29, SLC25A36, SLC25A37, SLC26A3, SLC27A1, SLC27A6, SLC30A10, SLC35D4, SLC35E3, SLC38A2, SLC39A11, SLC39A12, SLC39A14, SLC3A2, SLC44A1, SLC47A2, SLC5A11, SLC6A1, SLC6A11, SLC6A9, SLC7A1, SLC7A2, SLC7A5, SLC9A9, SLCO1A2, SLCO3A1, SLIT2, SLX4IP, SMAD1, SMAD6, SMARCA2, SMARCA4, SMCHD1, SMG1, SMIM19, SMIM8, SMURF1, SMYD3, SNAP25, SNCA, SND1, SNRK, SNRNP70, SNTB1, SNX14, SNX25, SNX29, SNX3, SOBP, SON, SORBS1, SORCS2, SORL1, SORT1, SOX5, SOX6, SPACA6, SPAG1, SPARC, SPARCL1, SPATA6, SPATA7, SPATS2, SPATS2L, SPECC1, SPIDR, SPIN1, SPOCK1, SPOCK3, SPON1, SPP1, SPPL2B, SPRED1, SPSB1, SPTAN1, SRCIN1, SREBF1, SREBF2, SRGAP1, SRGAP2, SRGAP3, SRI, SRP14, SRPK2, SRPX2, SRRM2, SRSF10, SRSF11, SRSF5, SRSF7, SSBP2, SSBP3, SSH2, ST18, ST3GAL2, ST3GAL5, ST3GAL6, ST6GAL1, ST6GALNAC3, ST7, STAB1, STAG1, STARD13, STARD3, STAT3, STAT5B, STAU2, STIP1, STK3, STK32A, STK33, STK40, STRBP, STRIP2, STX8, SUCO, SUFU, SUGCT, SUGP2, SUMF1, SVEP1, SYNDIG1, SYNE1, SYNE2, SYNJ2, SYNM, SYNPO2, SYT11, SYT14, SYT17, SYTL4, TAB2, TAC1, TAF15, TAF1D, TANC1, TANC2, TAOK1, TAOK3, TARBP1, TAX1BP1, TBC1D16, TBC1D19, TBC1D5, TBC1D8, TBCA, TBCD, TBL1XR1, TCEA3, TCF12, TCF25, TCF4, TCF7L1, TCF7L2, TCP11L2, TDRD3, TECR, TEFM, TENM4, TERF1, TERF2IP, TESK2, TF, TFDP2, TFRC, TGFB2, TGFBR3, THBS4, THRB, THSD4, TIAM1, TIAM2, TIMP2, TIMP3, TIPARP, TJP1, TLE4, TLN2, TMBIM6, TMCC1, TMCO1, TMEFF2, TMEM132C, TMEM144, TMEM163, TMEM181, TMEM184B, TMEM232, TMEM38A, TMEM63A, TMSB10, TMSB4X, TMTC1, TMTC2, TNFRSF10B, TNPO1, TNR, TNRC18, TNRC6A, TNRC6B, TNRC6C, TNS1, TNS2, TNXB, TOB2, TOGARAM1, TOGARAM2, TOM1L2, TOP6BL, TOX, TPCN1, TPM4, TPT1, TRA2A, TRDN, TRIM2, TRIM56, TRIM9, TRIO, TRIP12, TRMT10B, TRPC1, TRPM7, TRPS1, TSC22D1, TSC22D2, TSC22D4, TSEN15, TSHZ1, TSHZ2, TSLIG1, TSPAN7, TTBK2, TTC14, TTC17, TTC6, TTC7A, TTC7B, TTC8, TTLL7, TTN, TTYH3, TUBA1A, TUBB2A, TUBB2B, TUT4, TXNIP, TXNRD1, U2SURP, UBA6, UBB, UBC, UBE2D2, UBE2D3, UBE2J1, UBE2K, UBE2R2, UBE4B, UBR2, UBR5, UBTD1, UCHL1, UGCG, UGGT2, UGT8, UHRF2, UMAD1, UNC5C, UNC79, UNC80, UPF3A, UPP2, UQCR10, UQCRB, UQCRC2, URI1, USO1, USP15, USP16, USP32, USP34, USP36, USP47, USP54, UST, UTP23, VCAN, VDAC3, VEGFA, VIM, VOPP1, VPS13C, VTI1A, WASHC3, WDFY1, WDFY3, WDPCP, WDR17, WDR35, WDR49, WHRN, WNK1, WRN, WSB1, WWOX, WWP1, XAF1, XPO1, XRCC5, XYLT1, YAP1, YARS1, YME1L1, YPEL2, YTHDC2, YWHAQ, YY1, ZBTB1, ZBTB16, ZBTB20, ZBTB46, ZBTB7C, ZC2HC1A, ZCCHC2, ZCCHC24, ZCCHC7, ZDHHC14, ZDHHC17, ZDHHC21, ZEB1, ZER1, ZFAND3, ZFHX3, ZFHX4, ZFP36L1, ZFYVE16, ZHX2, ZHX3, ZIC1, ZMAT1, ZMIZ1, ZMYM2, ZMYND8, ZNF117, ZNF207, ZNF248, ZNF273, ZNF280D, ZNF292, ZNF302, ZNF326, ZNF334, ZNF385D, ZNF516, ZNF518A, ZNF521, ZNF536, ZNF565, ZNF586, ZNF638, ZNF652, ZNF680, ZNF704, ZNF708, ZNF862, ZNF91, ZNRF1, ZNRF3, ZRANB1, ZRANB2, ZRANB3, ZSWIM6
Column: DataSheet2.XLSX-60-ACTG1
Caption: Click here for additional data file

Paper: PMC8554124 (part 14 of 20)
